Gene lists read by software from the paper's tables and supplementary files (Rummagene). Names were converted to human gene symbols, whatever the organism studied; row order is not kept.

Genes (24): ALCAM, CCL5, PGP, IL1B, CAV1, TMEM119, CSF1R, POLR2F, FN1, PECAM1, GAPDH, SLC2A1, MFSD2A, TRPV4, P2RY12, CCL2, CLDN5, ICAM1, TREM2, VIM, MERTK, HLA-DRA, SELE, MT-CO2
Column: 12974_2024_Article_3069.nxml-Table_3-Target

Paper: PMC10960997
